Paper: PMC13702925
Source: Rummagene, which extracts columns of genes from supplementary tables. Genes are given as human symbols even where the study used another organism, and not in the table's order.

Column: v1.xml-Table_1-Gene
Genes (9): HADH, KCNJ11, ABCC8, HK1, GCK, UCP2, INSR, GLUD1, SLC16A1

Column: v1.xml-Table_2-Syndrome_Disorder
Genes (14): DIS3L2, FAH, EZH2, DNAJC3, NSD1, FOXA2, CACNA1C, GPC3, HRAS, CACNA1D, PHOX2B, EIF2S3, MAGEL2, TRMT10A
